Gene lists read by software from the paper's tables and supplementary files (Rummagene). Names were converted to human gene symbols, whatever the organism studied; row order is not kept.

Genes (16): ALCAM, CD14, CD34, CD44, CDCP1, CSPG4, ITGA5, ITGB1, LGR5, NOL3, NT5E, PECAM1, PROM1, PTPRC, SOX2, THY1
Column: ijms-24-00066.nxml--Cell_Marker
Caption: spindle-like, fibroblastoid cell morphology, exhibit a typical mesenchymal-lineage marker expression pattern [10,11] (summarized in **Table 2**)  Cell marker expression pattern of ABCB5+ MSCsCD73CD90CD105CD29CD44CD49eCD166CD14CD20CD34FCMCD45CD31NG2CD318MelanACD133LGR5LNGFR/CD271SSEA-4SOX2POU5F1/Oct4DPP-4/CD26PRDM1/BLIMP-1α-SMA

Paper: PMC9820160
